Source: Rummagene, which extracts columns of genes from supplementary tables. Genes are given as human symbols even where the study used another organism, and not in the table's order.

Genes (1958): POLR3E, CDKL3, POLR2I, PARS2, CHDH, TOMM34, SIPA1L3, EZH2, ALYREF, RGS9, MYLK4, NAP1L2, CAAP1, C8orf33, CMSS1, SETD9, SUMO3, PPM1G, ZC3H12A, TPD52L1, HDHD3, PLEKHO1, RPS29, NUP88, R3HCC1L, PYM1, BTG3, FASTKD3, TOP2A, EXO1, RSRC1, GABPB1, REPIN1, CNOT9, PIH1D2, ALOX15, EIF3F, OTUB1, ZNF184, ARMCX3, CACTIN, NXT2, TIMM8B, TSPYL2, CSDC2, MRPS12, TLR8, ELAPOR2, ZNHIT6, ZNF280A, REXO1, SMG6, NAT16, SAG, MRPL19, ACE2, ITGB3BP, EIF2B1, NLGN4Y, ERMAP, OPRPN, GPATCH8, ZC3H12C, RALYL, GTPBP8, EIF6, CLASRP, ZNF646, TRAP1, DMGDH, FNDC3A, MRPL36, RNASEH2A, STOX2, ZC3H3, NCF2, POU5F1, MARS2, ZNF579, USP13, TXNL4B, IFIT2, MYCBP, ETNPPL, ZDHHC19, H2AX, WRAP53, MMP7, PNPT1, AARSD1, MCCC1, TRMT2B, RNF144A, MVP, POLA1, RPL37, MTG1, LEO1, CYP4V2, PIH1D1, MRPS14, FTSJ1, IK, FCGBP, METTL1, TYW5, TTF2, TRIM71, LETM1, ALKBH8, ATP5F1E, GOT1L1, RNASE2, KGD4, RNGTT, PNPLA5, SLU7, TRIT1, RNF41, TRIM43, MSL3, MRPL23, FBLL1, SNRNP27, TRIM6, IMPDH1, ADAT1, MKKS, ZNF420, NEU4, SLC25A10, LSM5, DNAJC21, TTC29, SETD2, RBM18, ERCC1, TRO, RBM17, BPIFA2, PPARGC1A, FAM120B, ZNF692, TNPO3, RNASE9, IGHMBP2, INTS2, SMR3B, OASL, RARS1, GBP7, SERPINH1, GFM2, SMAD2, TMED8, MDM2, DCP1A, EVL, RNASE10, MRPL45, HP1BP3, DENND4B, XPO6, MTRF1L, OXLD1, TST, MRPL47, DNMT3B, METTL22, METTL2B, FAHD2B, DZIP1L, SUZ12, ZNF496, GPANK1, ANKHD1-EIF4EBP3, SRPRA, SH3BGR, TTC33, GEMIN4, GPBP1L1, PAQR5, XPO1, ELAC1, JMJD6, MPLKIP, PIGH, INTS1, ZNF622, BNC2, TMEM102, DUSP3, C18orf21, POLR1C, PCMTD1, GEMIN6, MAGOH, NOA1, GAPDH, EIF2B5, BCDIN3D, CWC22, EPRS1, XIRP1, BCO1, ELL, CNOT10, ZNF93, BEND7, EIF5A2, NPHP4, THUMPD3, MRPL16, LDHAL6B, RSPH9, DHX32, NOP10, CDK12, INTS10, EXOG, ZNF317, WDR77, NSUN3, DHRS7B, DGCR8, DNAJC17, HELQ, DAZ3, NAA50, MRPS2, SNRPE, RBM8A, APOBEC3A, SDHC, NFKBIL1, DXO, MSN, SDCBP, CPEB1, POLR3K, USP36, WDR53, DZIP1, ZNF473, MORN3, PACSIN2, XPO4, TNPO2, POLR2G, CIBAR1, ASCC1, FSTL5, CPPED1, ATPAF1, MRPL30, MRPS10, GEMIN2, EDC4, UTP4, NRDC, THAP10, PUM3, MEX3B, MRPL12, LONP1, RPRD2, MRPL10, ZNF107, PIWIL1, NECTIN4, DCAF1, GAREM2, TTC31, AATF, LRRC23, GLRX3, THG1L, CD2BP2, RPL34, TRIM45, ESRRA, RPL9, POP7, BLM, POLR3B, LINS1, IBA57, ITLN2, QTRT2, SH2B2, NOVA2, ARHGEF39, ZNF512, OSBPL5, RAB3IP, TOB2, CCDC12, DDX53, SKIC2, INTS8, TIMM8A, RBMY1J, LSM6, S100B, TP53BP1, TNFRSF13B, SNU13, ZNF189, PRMT7, INPP4A, TAT, SET, RGS8, RPL36A, RCC1, TDRD9, RRP15, EIF5AL1, GTSF1L, CDK5RAP1, RBM41, ALKBH3, RPRD1A, TFE3, RSPO1, DDX4, RNMT, LRRFIP1, TPR, DMTN, TAF1A, GALNT1, DBNL, RPL22L1, HADHB, PIWIL3, DENND2D, SREK1IP1, SLK, MMADHC, MRM2, DDX19B, LPO, RACK1, RBMS3, NUP62, ADAT3, R3HCC1, SNRNP40, ZCCHC3, SHQ1, LNX1, CHCHD10, NADK, NOS1AP, PABPC3, PDCD7, PAK1IP1, UXT, PACRG, TRMU, SRP9, IMMT, TBC1D10B, SLBP, MRPL53, AASDH, AKIRIN1, METTL25B, SDR39U1, DIAPH1, CST5, TBC1D3, FAM199X, SENP3, SETD1A, FOXRED1, ZCCHC13, RMND5B, SEPSECS, MRPL34, DRAP1, ZFP36L1, PREPL, CARHSP1, CLK1, TBC1D1, IFRD1, UPF3A, TCEAL2, SAE1, RPP38, EPB41L3, IMP4, EIF3B, CIC, RNASE13, MRPL38, RDM1, OXSR1, SNN, TSEN34, SCAF8, ZNF770, MAGEB10, MSX2, NXF2B, KCTD15, EZH1, INTS4, CDK9, ZC3HC1, IPO8, NMNAT1, ZFC3H1, NR1H4, RANBP3L, BRD4, GFUS, BCCIP, C2orf15, RPS4Y1, RBAK, LYPLA1, ATN1, MBLAC1, CLEC4M, POLR2J, ZNF845, RSRP1, LGALS1, ZGPAT, ZNF483, SMCO3, RPL10L, YWHAB, PRPF18, DAZL, PAPOLA, PHRF1, MRPL18, AMMECR1, PRIM1, RBM24, ENOX1, N4BP2, TINAGL1, INO80B, PQBP1, TBXAS1, NELFE, ZNF71, SAV1, RPUSD1, CELF5, LSG1, ANG, NAP1L5, PTPN11, ENDOV, NOVA1, CTU1, NUP35, ACAA1, DIS3L2, RPLP2, SMAD9, APOBEC3B, FARP2, DHPS, TTC39B, FARS2, RTL9, POLR2E, TBL2, TBCE, ARL13A, SEC24D, GOLGB1, SCAF1, DHX37, TENT2, PLEK, YWHAH, OAS3, CPNE4, CENPN, CCDC47, RNASE6, SF3B3, TRMT5, ZNF106, TPD52, VASP, RNASE8, AHDC1, RABL6, NIPSNAP3A, SNRNP48, PRPF4, ZNF324B, PAK3, MSLN, ZMAT3, SMAD6, FRMPD2, AEBP2, MRPS25, NKX2-5, DBF4, PIMREG, ACO1, POLR3H, DVL3, ATXN3, SLC13A5, PIN1, MTFMT, DCD, KLF13, H2AC11, RPL26, MPHOSPH6, MKRN1, ZNF324, DIS3, DDX20, MS4A7, HDHD5, TSEN54, GPX7, RNH1, RNASEH2B, DIS3L, LENG9, KDM6A, TAF7, CTCF, GEMIN8, CTNNBL1, NAP1L3, PPWD1, EFNA1, RPS21, ZFP37, RPP21, PNMA6A, YBEY, TMEM184B, USP9Y, HARS1, CHCHD2, TRMT1, SLC2A2, CLK2, ACSF2, INTS9, HNRNPDL, SMIM8, LILRA3, CYP19A1, SKIC8, DDX19A, CCNI2, MLLT1, C8orf82, INTS3, NYNRIN, MKRN3, TRIM39, TMED10, EIF2S3, CMTR2, TRIM21, RGPD8, EIF4EBP1, IFRD2, PXN, INTS6, ZNF346, TTYH1, MTO1, USP39, DHX33, MALSU1, LUZP4, PIP, SEPTIN9, CLNS1A, WARS2, NCBP3, GTPBP10, MLLT6, IPO13, CFAP65, FNBP4, CLK4, FGF10, NSRP1, ACOT6, DYNC1LI1, NXF3, RFC1, CWC27, ZNF624, ELL3, BPHL, RNASE11, AICDA, EEFSEC, PSMC3IP, SYDE1, SRRM3, GTF3A, ZNF777, HBP1, KLHL41, THEMIS2, RTF1, SACK1H, SRRM4, MRPL57, FAM9A, LYRM2, SDAD1, AEN, MRPS16, WTIP, ZXDC, ENDOU, TCF20, PPP6R3, MAP1A, ZNF331, ETFBKMT, BAZ2B, U2AF1L4, ZC3H13, PTGES3, PABPC1L, TRMT61A, EEF1AKMT1, ABCB1, RNASEK, NCOA5, QRSL1, RANBP6, PNISR, ERI1, KHDC1, DICER1, ZFP91, TEX10, CSNK2A2, HENMT1, RNF113A, IREB2, IFIT1B, SORBS2, EIF1AY, TSLIG3B, CNOT3, DAXX, SNRNP25, TRMT44, CRYZ, TSLIG2, CD68, TDRKH, RGP1, RIBC1, PCCA, ZHX1, PIWIL4, C4BPA, TSEN2, KCTD14, MAP2K1, STING1, ZNF582, ADSL, ZNF133, MRPS18A, TTC19, ACTN4, RPP25, HARS2, EDC3, CAPN13, WDR25, UHMK1, FKBP4, MAD2L1, BUD13, DNAJC14, ZSCAN25, NANOS1, ATXN1, BCAT2, GUCD1, FLYWCH2, TET2, EIF2AK4, DDX52, PPARGC1B, PPAN-P2RY11, EFHD2, FRRS1L, TENT4A, MRM1, KLHL8, URB2, NUP214, RECQL4, PTGES3L-AARSD1, PAPOLB, PHF1, SZRD1, RPS27L, ALDH8A1, TARBP2, GTPBP6, TYW1, RBBP5, AAR2, ERCC3, MDC1, FGF8, EIF4EBP2, TRAF4, CRTC2, TEX13A, TARS1, PURG, H2AC20, IPO11, UTP6, IPO4, MTRFR, TPP2, EAF1, SMAD1, SRP19, EXOSC3, RPP14, CDC40, SETD1B, EIF2D, ZNF430, BUB1B, ZNF274, CASQ2, ISG20, RNASEH1, POLR2K, SCAF4, ECD, HOPX, ZNF707, POLR2C, CENPQ, YARS2, DUS1L, DHTKD1, DNAAF6, PRKRIP1, METAP1D, TLR7, FBXO9, TIPE2, RBM15B, METTL3, CNOT6, MRPL20, HIBADH, HABP4, NELFCD, PBLD, NR0B1, TLN1, CPNE2, ZC3HAV1L, MRPL32, FCF1, FTO, GRB2, ZBTB11, MTRF1, YBX3, CNOT2, GTF2E2, TBC1D3F, SCG3, VIRMA, HIBCH, MARK2, GCM2, TPT1, HTRA4, ALDH5A1, MRM3, TRDMT1, WIPI1, RBPMS2, N4BP1, EIF2AK2, SMCR8, CDK11B, LUC7L, GBA2, TARS3, RPL26L1, ZNF140, CRTAP, PECAM1, SPATA2L, BRD2, FTL, LRRFIP2, NXT1, LSM12, SNRPB2, SPANXA2, OAS2, TCN1, CINP, ZNF689, SLC44A2, GATA1, FAF1, AFF3, PARK7, SMARCA5, CNOT12, EIF3CL, ZNF143, GREB1L, PPID, TRMT6, DCP1B, GATB, INO80, RPP40, SETD7, NUP153, CCDC97, INO80D, PDE1C, EARS2, NUFIP1, PROSER1, ENAH, FRMD4A, TOP3A, LRRC56, SNUPN, INTS6L, BUD31, SAMSN1, C19orf53, PSRC1, PPEF1, RSBN1, WHR1, TRUB1, GPATCH3, EAPP, CFAP20, CELF3, PDIA4, FARP1, ICE1, RECQL5, LARP6, CARS1, RECQL, GFPT1, ZNF593, SNRPF, DCAF17, INIP, PFKFB3, NOB1, ADD1, ZNF644, RPUSD2, INTS5, PNRC2, H2BC18, TYW3, STK31, FEN1, DRG2, EEF1E1, NET1, LENG8, RBMY1A1, RBMXL2, TCAF1, MTERF3, LUM, ZNF142, PTPRZ1, EEF2K, THOC6, CCDC117, RNASEL, KHNYN, STXBP1, ZNF888, ATMIN, FRG1, PTRH2, SPTY2D1, JOSD1, ZNF22, PELO, IFT80, MCAT, RIMS4, TRIP12, FAM32A, PRKD1, DDX60, GPC6, SOS2, EEF1G, GADD45B, PIM1, NPM2, XPOT, DNASE2, FDXACB1, TDRD6, FCRL2, BAAT, CTDP1, GATD3, SEC23IP, POLR3D, CENPL, PPIH, ENDOG, ORC3, AIMP1, SETMAR, SLC25A39, ERI2, ARHGEF1, C14orf93, RIOK2, ROPN1, WRN, SYAP1, GTPBP3, RBM43, RPL38, GPATCH2, TERT, ANGEL1, CTU2, DDX55, ACSF3, CXXC1, NUSAP1, RCL1, RIGI, GNPNAT1, NSD1, CYP2E1, PDCD4, TDRD7, LSM7, TARS2, RNF113B, MOV10L1, SMG8, PPP1R3F, IFIT3, PABPN1L, COPRS, DPPA5, THUMPD2, MRPL40, POR, PSMA1, DBT, CDCA7, MRPS27, DARS1, EEF1D, EEF1B2, UBA6, ELAPOR1, MAMDC2, RIMS1, EAF2, ZNF701, NOPCHAP1, OR7C1, C9orf78, ZNF433, PAXBP1, RPAP1, CFAP45, TSR3, PRPF19, TIPARP, NAA16, MARF1, GPN1, GPKOW, NPL, TIMM13, GIP, IPO9, INO80E, PAQR4, SPINDOC, ABTB1, PARN, ALKBH1, DENR, MTRES1, SMG1, CWC25, TUBB4B, CNOT7, RNASE1, TUT1, MRPL43, SRSF8, AFF4, RPLP1, AGO1, ANGEL2, CEP128, POLR3A, UBLCP1, NLE1, BST2, SEPTIN11, MRPS21, SRA1, DNAJA4, NKTR, BOK, ATG4D, XPO7, POLM, TTLL12, ASCC2, SMG5, ACTR3C, PAPSS2, SNRPB, MRPL24, HYPK, UTP14C, COIL, EXOSC7, SF3B5, DDX43, METTL14, BCLAF3, IFIH1, ENO2, MRPS22, CWC15, METTL17, DARS2, MIF4GD, RWDD1, ZNF275, ILRUN, TTC12, ERN1, SRSF12, ZNF2, CPAP, RPP30, ASTN2, ANXA4, RANGRF, PAIP2, RARS2, KHDC1L, PAIP2B, ZFR2, AKAP7, RPS17, BAZ1A, RBFOX1, TRIP13, NAA30, KPNA3, GMPPA, NMI, HSD17B13, CPSF2, ELAVL4, HYAL3, DYNLL1, PDP1, HLTF, THOC2, PIERCE1, ENOX2, CAB39, ZNF668, PINX1, NEMP2, RSRC2, WDR55, SLC25A21, F12, OPN3, QTRT1, GATC, PSMC1, TRPT1, TRMT61B, ZBTB48, DHX58, EIF4E3, TTF1, ELL2, PCSK9, AK4, ERRFI1, AGFG1, RNASE12, TFIP11, PPARG, NARS1, DHX35, PPP1R8, GEMIN7, NKAP, LSM10, CCT6A, ZNF335, MRPS30, RPL39L, ZYX, PC, FAM163A, CAMK2G, CPSF4L, CYP2A6, CCNL1, DPP8, PUS7L, PRMT5, PABPC5, RIN2, CNOT8, DDX23, AURKB, HELB, BARD1, CWF19L1, VANGL1, THOC5, CPSF3, RPAP3, MCTS1, CRIP2, TEN1, CTSD, APOBEC2, KIAA1143, NANOS3, SLC4A1AP, H2AC21, AZGP1, ACOT11, PRORP, AFF1, WDR6, POLR2L, DAZAP2, GLE1, EXOSC5, EXOSC8, ZNF816, HROB, NOL12, CHMP1A, ERCC5, NANOS2, HIRA, LDOC1, TSN, CHD3, TOPORS, ZNF239, S100A4, NDRG2, PSMA6, POLR2D, TNRC6C, RANBP2, ARK2N, GTF3C5, SLC33A1, NME8, POLR3C, SESN2, ALG13, DZIP3, ZFP36, CENPC, TUBA8, EIF3K, NAA10, LARS1, JARID2, ASH1L, NUP210, UBFD1, BCL2L2, MRPL55, TRMT13, EIF4E1B, EPOP, ESS2, APEH, TIGD7, MLLT11, OXNAD1, SAMD4A, MAEL, SF3B6, PHF10, URM1, ZNF571, C1D, ZNF780A, THAP7, LGALSL, ZNF70, C20orf96, DNMT3A, CTSO, DHX34, EXOSC2, FBXO15, PAK6, DPCD, CLP1, ZBTB38, LTV1, ZCCHC24, TMEM131L, ZSCAN31, ZNF830, MORC2, GTF2E1, GTF3C2, MOCS2, MT-CYB, RMP64, SMG9, TTC7A, GPX4, PGLYRP1, E4F1, STN1, PSMD12, KMT2A, UPF2, CAPRIN2, HNRNPA1L2, PDGFB, GTPBP1, RBM20, CHST15, POLR1E, LCMT2, SENP6, TRIM3, DALRD3, ZNF589, FAAP24, IPO7, SMN1, MRPL17, DDX46, EIF2S3B, RFX5, LRRIQ3, PIN4, ARHGEF17, RBFOX3, REXO2, APOBEC3H, GUF1, DDX3Y, KNOP1, RBMY1E, NSD2, HMGN5, LCOR, C6orf62, MACROH2A2, PHAX, POLR3F, DAZ2, SLC25A14, PUS10, TBL3, CRNKL1, DYNC1I2, DNAAF2, CRYBB1, NSUN7, CHORDC1, PABPC1L2A, CFAP47, APTX, OAS1, FCGR2B, EED, FSCN1, FBXO31, TSR2, CDX1, EIF4E2, NOL3, WDR4, QTGAL, AJUBA, EIF2A, PAN2, TOE1, ATP2C1, LACTB2, FRK, EEF1AKMT2, CA1, EXOSC9, TOPAZ1, WDR12, FCRL3, IFI35, ZBTB24, DUS3L, PATZ1, SENP5, HERC5, TAF1D, USB1, ORC2, GAPDHS, SMAD5, EPM2AIP1, RAE1, GK2, CFAP74, GPN2, CENPI, ASTE1, CSNK2A1, MAGOHB, IDH3G, ACTN3, CNRIP1, CIDEC, FOXP1, RNASE4, DELE1, NKX3-1, PDE12, KHDRBS2, PAIP1, PLD6, EIF2AK3, MRPL50, TRMT11, ARRB1, EIF3M, KPNA1, CFAP52, WDR5, POP5, AXDND1, FMR1NB, IARS1, DAZ4, MINK1, NAA38, ATXN1L, PDCD2, DND1, AURKAIP1, TFRC, PUS3, TEP1, ZNF490, ST6GALNAC1, MRPS26, BKGD, GBP2, PRR11, INTS7, PGAP3, SNRPC, MLLT3, DDX59, SUPT4H1, ACSS1, KIF23, RBM46, DUS4L, CPSF1, DRG1, MTCL1, HEXIM1, PIWIL2, TGS1, NXF2, PRPF39, HPD, UAP1, CSTB, UBA2, VARS1, WBP4, HUWE1, HTATSF1, TRIM26, LRRC28, CELA2B, THAP12, ATXN7L2, H4C8, RIOK1, USP15, RGPD3, YJU2, SLC35G6, BAG1, WDR74, KLK3, ZRSR2, FDPS, NEMP1, ACTR5, DPH2, GCFC2, OXCT2, GPN3, UBE2T, PLEKHS1, RUVBL1, ZC3H12B, RNASEH2C, CENPU, CCZ1, HFM1, TRMT10B, DHX40, ZCCHC7, FGF20, C1orf162, MRPS6, TDRD10, NVL, PLEKHB1, SMAD4, CNP, BOP1, MFGE8, VARS2, PBDC1, ZNF169, SPR, CLPP, NAA15, SDCCAG8, TAF1B, PTRH1, CARNMT1, ARGLU1, SPIN1, PTAR1, XAB2, GCLC, SKA2, RBM44, FBXO17, YRDC, MAGEE2, AGO4, TRPM3, RNPC3, MTIF3, MRPL21, CST3, BRCA1, PABPC1L2B, PRPF6, RO60, NOP9, SEPTIN5, DDX60L, MRPS33, PTGR2, PRMT6, ENO3, MTERF2, DYNC1LI2, PPIL3, SNIP1, L1TD1, TRIP4, LGALS3, ADAD2, CELF6, ESRP1, TMEM182, RNASE7, HBS1L, KTI12, BAZ1B, ERFE, TDRD15, EIF3J, BBX, GLYR1, NHERF1, UBE2I, PDE2A, MRPL51, ZNF800, COL3A1, ZMAT5, INTS11, WDR83, HINT1, VDAC2, IARS2, TRIP6, ZNF724, CGGBP1, ZNF419, ZNF574, ARHGEF28, PKM, MRPL35, OBI1, APBB1IP, EIF2B4, PRPF40B, ZNF431, RPP25L, SIRT3, FASTK, RBIS, PAXIP1, VRK1, SSU72, MEIOC, RBMY1B, GZF1, NSUN4, SLC16A3, ZNF706, JAKMIP1, KIN, AARS1, HERC4, SIDT2, SIPA1L2, CNOT6L, INO80C, POLR2J2, CCNT2, RRAS2, MTG2, RBMY1D, RANGAP1, CERKL, SMG7, SKAP2, PRDM15, ZNHIT3, FANCM, ABHD12B, UNKL, FMNL1, RPL36AL, GTSF1, EIF2B3, CNOT11, GNL1, RIOK3, AKAP17A, MRPS18B, MRRF, SIRT4, GPR55, WDHD1, CWF19L2, NIFK, ADARB2, TOB1, AARS2, MDK, ZNF214, DHX38, SNRNP35, CORO1C, ANKRD9, SLX9, CELF4, ZNF277, NLRP11, ZNF526, TRMT10C, EIF5A, TASOR, SMN2, WRAP73, YOD1, POLR3G, CYP1A1, CDCA2, PRMT8, PAK4, TDRD5, TPD52L2, GTPBP2, ZCCHC2, RSBN1L, UBR5, TFEC, CALU, ZNF808, THOC3, ZNF121, MRPL33, PARP4, GPATCH1, THOC1, CHI3L1, PTPMT1, MRPL9, ZNF16, ZNF768, ATP5ME, DLX4, EIF1AD, BOLL, KCTD18, PTRHD1, HDGFL2, DUT, SETD3, CDKN2AIP, SLC3A2, RIDA, PUSL1, ZNF501, EIF3I, APOBEC3F, ATP1B2, EEF1A2, SOS1, RPL39, SFSWAP, APOH, GABPB2, MAGEB4, MICU3, CDC42EP4, PLOD1, SUCLA2, NSUN6, NME6, FAM177A1, ZFP62, BHLHA15, ADAD1, KAT8, PLRG1, RIOX2, TWF2, DQX1, BAZ2A, NOCT, TARBP1, BZW2, UBA52, WDR89, HJURP, IFI16, NOL9, ZNF746, RUVBL2, TLR3, GPALPP1, CYRIA, MRPL54, C1QBP, RTL3, URI1, TRPC5, SRP68, MRPL52, TFB1M, ZNF672, KPNA4, PIP4K2A, CCDC9B, SMAD3, RERG, CCDC60, SWT1, GIMAP8, HOXD4, MRPL46, MAP1B, SAMHD1, ARHGEF2, CCN6, APOBEC3G, RCC1L, EIF2AK1, FOXP4, PATL2, EPHA8, RABL2A, THOC7, TDRD12, CTIF, H1-6, RP9, TYW2, TRAF3IP2, RBM11, CAVIN1, FRMD8, POLR1A, NARS2, SMYD4, CMTR1, IL6ST, ZNF7, CPNE3, MAGEC2, SLC25A53, MB21D2, AGGF1, SLC10A2, MRPS17, HINT3, HTRA2, POLQ, PHF13, WSB2, TENT5A, RPL41, RANBP17, AFF2, PPM1F, WARS1, NPDC1, TSSC4, ASS1, MRPS34, SLC25A43, ERN2, ERCC4, PHPT1, MRPL49, POLR2J3, RPA3, CHLSN, ILKAP, SETX, PKN2, APOBEC3D, HELZ2, ZCCHC14, RNASET2, NIPSNAP2, CDC37, CALR3, RBM48, NCOA6, LACTB, DCP2, DMKN, GIGYF1, NUP42, IFIT1, RPAP2, TDRD1, DUS2, POP4, SIDT1, PRDM5, LBR, RTN3, PHF6, PAN3, ABCE1, NCBP1, SYMPK, SAT2, METTL2A, ZMAT2, SYT2, GMPS, KMT2C, TRMT112, EXOSC4, UBTF, PAPOLG, GFM1, BOD1L2, IBTK, RBMY1F, TXNL4A, AIMP2, AUH, GCDH, NUTF2, CMAS, CCNT1, DAZ1, TAF1C, RTCA, NCBP2L, MAPK3, RPSA, MMAB, DNAJC2, PAPSS1, CORO1A, RNF17, CENATAC, GPR6, RTN4IP1, AKR1B15, DBR1, GPHN, TAF9, DCPS, SPOUT1, LIN28A, RPS4Y2, SLC25A44, CENPV, METAP2, CAST, METTL5, RPGR, PITHD1, SEMA4B, DDX25, DIDO1, HEMK1, MTHFD2L, CAPN5, POLG, SMAD7, PLEC, FARSA, EIF1, CDR2L, HASPIN, FGF3, BLVRB, SARS2, KIF2A, LTA4H, NUDT16L1, ADAT2, IAH1, ZC3H6, KRT18, CARS2, RPL3L, CDC123, SH3YL1, PTPN1, GSTZ1, RAI1, SPRYD4, RMDN1, RPSA2, ZNF771, LSM11, ZNF48, RPL37A, ALKBH7, ZNF354A, RBMXL3, RTL8B, GPATCH11, BCAS2, POLR2F, ROPN1B, NUDT16, S100A16, SNRPN, EIF2B2, GLB1L3, FGF9, RTL8A, ADARB1, LARS2, PNLDC1, MRPL58, MITF, APOBEC4, PCF11, PRPF38B, ZC3H12D, GLS, MTERF4, POLR2H, RBM23, APOBEC1, KARS1, WDR36, PCLAF, USP9X, EPB41L2, PNRC1, H1-1, PTX3, FOXA3, NKAPD1, L3HYPDH, PSTK, EXOSC1, TRNT1, RAB11FIP1, CYB5R3, INTS12, SURF2, RSL24D1, RNASE3, UTP11, MYEF2, MRPS15, RALGPS2, TSLIG3C, MRPL48, TSEN15, ZNF629, DNMT1, HEXIM2, GADD45GIP1
Column: supp_074856.120_Supplemental_TableS1.xlsx-RAFs_Fig_1A-AAR2
Caption: Supplemental Material

Genes (1630): AARS2, TSEN54, MOV10L1, CDK11B, CTNNBL1, ZNF93, TCN1, DCAF1, TMED8, GPKOW, GCM2, ADAT1, ZNHIT6, ADAT2, NEMP2, MDK, PCLAF, PPP1R8, WHR1, TRIM45, ELAVL3, CNOT6, TDRKH, PPM1F, CAMK2G, MTERF4, GABPB2, RPUSD2, BICC1, RNGTT, GSTZ1, TLR7, H2AC21, FAHD2B, TRMT44, INPP4A, TSLIG3C, CDK12, APEH, PXN, SMAD4, NMI, SMG5, PSMC3IP, NXT1, NKX3-1, BLM, MRPL54, CYP2E1, LARP6, HIBCH, NOA1, ZNF644, TTC39B, TGS1, SETD9, TAF7, NME1, PBDC1, BPIFA2, PNMA6A, FDPS, KDM6A, TBC1D3, RBM24, DHPS, ASH1L, RIBC1, PABPC1L2A, RP9, INTS10, MKKS, SAMHD1, RPP25L, ZC3H12C, NUP153, ANG, ATP1B2, FANCM, LYRM2, RCC1L, IL6ST, XAB2, CCN6, ENOX1, TTC19, CYP1A1, ALOX15, EEF1AKMT1, SMCO3, NANOS1, GPATCH11, HNRNPA1L2, TPD52, ERCC3, DAXX, JMJD6, MRPL57, ACTR5, PITHD1, TRMU, DQX1, ZNF845, MRPL52, MRPS6, OAS2, EARS2, APOH, DNAAF6, EPM2AIP1, SENP5, E4F1, NR0B1, CSNK2A1, EIF4E2, DHX34, SRSF4, PABPC5, NCOA6, SLC2A2, NOP53, UAP1, NOL3, PHPT1, GRN, PHAX, EIF5AL1, LEO1, POLR3G, ZNF121, GRB2, ELL3, PIWIL1, FAM177A1, HTRA4, LSM6, PURG, POLR3A, YWHAB, EAF2, VRK1, ZNF331, RBM46, BKGD, DNAJA4, INTS7, FTO, CLASRP, RAE1, WDR25, DDX25, ZHX1, SPOUT1, CTSD, ENO2, STXBP1, EIF3F, TPD52L1, TCAF1, LDHAL6B, FOXP4, RNASE4, SNN, COA6, UTP14C, ASS1, SETX, HSPE1, GATC, SENP3, DBNL, SETD7, TBCE, DCN, ORC2, MITF, PIP4K2A, TEP1, NRDC, FBXO15, DIS3L2, RANBP3L, ENO3, RNASE13, HELQ, APOBEC4, BOK, NUP62, CCDC9B, NYNRIN, ARHGEF2, GCFC2, YBX3, TXNL4A, RAI1, SIRT3, ZBTB11, CCDC97, CDR2L, EXOSC1, ZNF571, GZF1, PSRC1, TRIP13, ALKBH8, GADD45B, DZIP3, NPDC1, ANGEL2, ZXDC, SMG6, FASTK, SZRD1, FGF9, MB21D2, PDCD2, JARID2, PTPN11, IBA57, TRIP4, DRAP1, TRIM43, IFIT1B, CHCHD2, RTL8A, PGAP3, LDOC1, ARL13A, LRRC28, TRIM39, EIF1B, PTRHD1, TAF1B, C14orf93, MSX2, CNOT3, TTYH1, YJU2, ICE1, BAZ2A, MT-CYB, LGALS3, AEBP2, SUMO3, PACRG, ELL, LUC7L3, SMG1, ATXN3, RPRD1A, ZNF107, LSM5, OXLD1, DYNC1LI2, RARS2, NXF3, GNPNAT1, DNAJC14, DLX4, HTRA2, RNASEH2C, C6orf62, NQO1, CELA2B, POLG, CPPED1, CNOT8, QTRT2, AKIRIN1, RBM44, KAT8, SRRM4, ZNF629, AGO4, FOXP1, THUMPD2, DNASE2, GREB1L, RNPS1, WDR53, TDRD9, RNPC3, OXCT2, ELAPOR2, GFM2, DHX58, GTF3C2, CWF19L1, NSD1, DMKN, FARP1, SRPRA, SH3BGR, GTF3A, TLR3, CXXC1, SPR, LCOR, DHTKD1, MORN3, RSL24D1, SKIC8, SMN2, NFKBIL1, CLPP, NDRG2, NAA38, RBMS3, GPN3, CPEB1, TXNL4B, SAMD4A, ACSS1, RANGAP1, PIWIL2, PRPF18, URI1, GMPPA, NAP1L2, RNF17, PRMT8, RSBN1, CINP, ELAC1, MRPL35, MOCS2, MORC2, MRPS22, FDXACB1, FARP2, ACSF2, CD2BP2, ZBTB24, METAP1D, LRRC56, YBEY, FCGBP, TMEM182, NCBP2L, SMN1, HINT1, PAIP2, ACO1, GPHN, RPL41, SEPTIN9, LONP1, POLR2G, TIGD7, CLEC4M, GLRX3, EIF4E, HROB, SMG7, RSBN1L, ASCC1, XIRP1, RGPD3, ZNF420, RNASE7, SAMSN1, PNISR, IPO11, AAR2, GK2, INTS2, PRMT7, FOXRED1, MLLT11, ACAA2, SAG, FAM32A, FBXO31, ALDH5A1, RPLP1, ALDH6A1, TENT2, IFI35, RBM11, RTRAF, SMIM8, POLR3H, GEMIN6, ZCCHC2, SUCLA2, IFIH1, METTL2A, LGALS1, EIF2AK1, DDX19B, LENG8, IFIT3, ELAPOR1, ZNF189, LYPLA1, HINT3, INTS5, CDCA7, RPS27A, SPRYD4, TDRD1, SREK1IP1, ZCCHC14, FCRL3, NET1, NXT2, DHX32, CACTIN, CNOT10, THG1L, ZNF275, XPO4, UBA2, FTL, TES, TRMT2A, MRPL33, ATP5F1C, MTHFD2L, NARS2, SLC25A10, POLR3E, TRA2A, NUTF2, PABPC1L, NKAPD1, CDX1, HYPK, HDHD3, VARS2, RPSA2, EIF2S3B, ZNF280A, SYNE1, IPO8, RNASE6, NADK, PUS7L, MTERF2, RIN2, PAK6, C19orf53, QRSL1, FMNL1, SH2B2, RPS4Y1, PHF1, SKAP2, TNFRSF13B, BARD1, PAK3, PTGR2, CENPI, ETNPPL, LUM, RTN3, CFAP47, CAPN5, RABL2A, PLEK, HOPX, SMAD6, APOBEC1, DAZAP2, EIF2B5, CPAP, NOVA1, DGCR8, IDH3G, DUS2, GLB1L3, SYMPK, ZFP36L1, MIF4GD, LETM1, TRDMT1, SAV1, LRP1, NSUN6, LSM12, ORC3, IAH1, C11orf68, ZNF816, GTF2E1, SHQ1, SRSF8, ACOT11, POLQ, ADAT3, URM1, INTS6, TNS1, SCG3, CIDEC, ZNF317, WDR77, TOPORS, HELZ2, ABTB1, RBFOX3, PLEKHS1, TIMM13, GCLC, SETD1B, RBMY1A1, TAF9, MSL3, SMYD4, TRPM3, ARHGEF1, PYM1, CST5, SIDT1, TPT1, APOBEC3D, ACE2, POLR2J, HADHB, POLR2K, ZNF133, APBB1IP, WRAP73, AIMP2, GPR6, CELF6, RNASE11, ACAA1, KNOP1, MDM2, SWT1, SLC25A14, CCDC117, THOC5, HDHD5, PAQR4, RDM1, SNU13, PAXIP1, PRDM5, DXO, AGGF1, GEMIN7, DYNC1LI1, MMP7, RALGPS2, POU5F1, IMMT, YWHAG, MTERF3, MTCL1, APOBEC3A, APOBEC2, LILRA3, NME6, NOCT, PARK7, SLC35G6, EAF1, PRPF39, SDCBP, INO80E, EIF4EBP2, TYW2, GIGYF1, GPN1, ZMAT2, MKRN1, ARRB1, CENPV, FRK, ZNF16, DNMT3B, SMAD1, ZC3H12B, PAPOLA, PTPMT1, PHF10, NMNAT1, TIPARP, HPD, ELL2, LSM7, SNRNP25, OSBPL5, UBFD1, RNF113A, TNRC6A, GPALPP1, SMG8, FRMPD2, SPATA2L, RPA3, IMPDH1, TMEM184B, NXF2B, GLYR1, NPM2, AKAP7, EDC3, SIPA1L2, CHI3L1, PIMREG, SLC25A43, R3HCC1L, PIWIL3, CDCA2, RBBP5, PREPL, TSPYL2, PCCA, PUS10, PDE1C, CNRIP1, RANGRF, ADAD1, WDR55, S100B, ENOX2, MTO1, TRMT10B, ZNF672, PIH1D2, TUBB4B, H2AX, PAQR5, CARHSP1, CNOT6L, FMR1NB, DYNLL1, INTS12, BOD1L2, IPO13, OXNAD1, GPANK1, NKX2-5, GPX4, DCAF17, RTN4, EPOP, RABL6, RBMXL3, ERCC1, WARS1, TRPT1, CISD2, JAKMIP1, STING1, FOXA3, FGF10, GOT1L1, TBC1D3F, SFSWAP, ERMAP, SMCR8, RPS4Y2, MMADHC, ZGPAT, CGGBP1, ILKAP, INTS1, TOB1, RECQL5, RALYL, NLGN4Y, PPARGC1A, PPEF1, AASDH, ESS2, POLA1, L1TD1, POLR3K, EXOSC5, EIF5A2, CENATAC, RECQL4, CHD3, TYW3, ATXN7L2, POLR3C, TRMT2B, RPGR, OPRPN, SLC33A1, CMTR1, MTIF3, TRIM21, AFF3, HENMT1, EPHA8, F12, EEFSEC, AKR1B15, PC, UXT, SLC16A3, TIMM8A, LNX1, SSRP1, CPSF2, TYW5, RNASEL, UBE2I, FBXO17, RPAP2, ERCC5, RBM48, CTU1, DZIP1L, CDC123, ECD, HFM1, SKA2, SIDT2, EIF2AK3, CALR3, MRPL36, SRSF2, KCTD18, SNRNP48, GPATCH1, LUZP4, UCHL5, PKM, BCL2L2, NUP88, RNASE9, ZNF335, UHMK1, RPRD1B, PRMT6, MRPL50, H1-2, EPB41L3, BUD13, ZFR2, NIPSNAP2, CIBAR1, PRKRIP1, ZYX, PAXBP1, ZNF582, MRPL53, RPAP1, SUMO1, PRPF40B, MYCBP, SEPTIN11, CCDC12, COL3A1, ARHGEF28, TTC33, MFGE8, EIF2AK4, RGPD8, THOC3, SDR39U1, CRKL, PTX3, TUT1, SH3YL1, DALRD3, RSRC1, PRDM15, ZNF808, GLE1, TTC7A, ENDOU, SESN2, TRAF4, REPIN1, FRMD4A, CYRIA, C20orf96, C9orf78, C8orf82, YRDC, NAA30, RBFOX1, POP5, EEF2K, FBXO9, PABPN1L, EIF2B2, DMGDH, PPP1R3F, MAD2L1, BEND7, RPP14, HYAL3, AIMP1, CTDP1, DDX59, ATPAF1, PPARG, NAP1L3, MTG2, POLR2J3, PAPOLG, EXOSC7, RBM17, CNOT11, CHDH, PABPC1L2B, DDX4, CPSF3, CRYBB1, C1D, JOSD1, ITGB3BP, TET2, GIMAP8, RMDN1, POLR3D, PUSL1, PRMT5, MAGEE2, REXO2, ZDHHC19, PIP, DUT, FASTKD5, MECP2, DHRS7B, GEMIN2, ACTN3, PNRC2, CHMP1A, GPATCH3, VASP, RERG, TARBP1, SMAD9, ERCC4, TNPO2, REXO1, VANGL1, ALKBH3, PECAM1, CLK2, RGP1, RANBP6, ZNF777, ZNF473, RBMY1D, PBLD, WRAP53, GTSF1, METTL14, MAMDC2, CRTC2, ZNF800, RBMY1F, TFEC, ZNF724, GPX7, MARF1, NSD2, GTSF1L, ZNF71, SNRPN, KCTD14, TRMT10A, WDR5, PDE2A, TIMM8B, ISG20, SLC4A1AP, IFIT1, SYAP1, ALG13, HSD17B13, SUPT4H1, LARS2, KLHL41, RBM23, LINS1, RTL3, EEF1E1, CORO1A, ARK2N, EIF3I, DNMT1, BLVRB, GBA2, ZNF324, SDHC, GATD3, CTU2, TCF20, GIP, STOX2, USP13, CELF4, USP39, TST, DCP1A, BOLL, CSDC2, EIF4E3, BNC2, ZNF830, AURKB, GCDH, TDRD5, TRMT13, PUS3, GUCD1, MAGOHB, CAPN13, APOBEC3G, CPNE3, PIH1D1, CDC42EP4, SUCLG1, PAPSS2, FAM199X, PIM1, CALR, PPID, BHLHA15, TSLIG2, RSPH9, MRPL12, SLC25A21, PROSER1, CPNE4, BBX, METTL22, MTRES1, PIERCE1, CWC27, RMP64, NIFK, TDRD10, MALSU1, RPUSD1, ERN2, NAA50, ZNHIT3, POLR2H, RANBP17, OR7C1, TEX13A, CCNL1, SETMAR, KIAA1143, CPSF4L, INO80D, ZNF324B, RMND5B, SLC25A39, TSSC4, ZNF701, HEMK1, ACOT6, BTG3, LRRFIP2, TDRD7, MRPL46, EIF3CL, SMAD5, FTSJ1, HDGFL2, CARS2, MTRF1, APOBEC3C, METTL5, PDE12, GATA1, LSM10, POLR2J2, TSEN34, GTPBP2, GALNT1, NANOS2, ZCCHC13, BUB1B, PPAN-P2RY11, POLR2D, NELFCD, PTRH1, FGF3, PLOD1, ZNF433, DCP1B, ZFP62, CAVIN1, GSPT2, CARNMT1, TLR8, SPINDOC, METTL25B, CENPC, MS4A7, CLNS1A, AFF2, ARMCX3, ZNF770, GBP2, NSUN7, ZNF706, POLR3F, NAT16, GABPB1, PNRC1, ANKRD9, LPO, PLEKHO1, HASPIN, DAZ2, TAF1A, ANXA4, NCBP2, RPS17, WDR4, MTRF1L, ESRRA, LSM11, SUMO2, TRIM6, IREB2, SNRPC, ZNF140, SENP6, KLHL8, ERN1, EEF1AKMT2, ENDOV, FGF20, SMAD7, WSB2, AGO3, NME8, SPIN1, CDKL3, NUDT16, CFAP65, ZNF142, CASQ2, RWDD1, CIC, AARSD1, KLF13, LGALSL, U2AF1L4, PHF13, BAAT, PUM3, PCF11, GTF2E2, ENAH, CD68, FGF8, DDX53, TRIM3, CST3, ZNF574, CTSO, ARGLU1, SRRM3, TRIT1, DBF4, ZFP36, PNLDC1, ZNF888, RNF113B, PIWIL4, RNASE8, WDR83, ZC3H3, GBP7, FARS2, CCNI2, ZNF70, WDR74, TFIP11, PRR11, DND1, TAF1D, CMTR2, EIF4E1B, SOS1, FASTKD3, SLC10A2, ZNF7, ZNF746, ZBTB48, PATL2, EVL, POLM, NEMP1, LSM1, TDRD15, NUP214, DENND4B, PSMD12, PAN3, SLC13A5, EIF4EBP1, DAZ1, EFNA1, PABPC3, TARS3, ZC3HC1, WBP4, GPC6, ATG4D, ZNF214, PTAR1, CCNT2, ST6GALNAC1, USB1, CYP4V2, C4BPA, SEPTIN5, PPIH, THOC1, PTGES3, PCSK9, RAB11FIP1, GAPDHS, TAT, TRPC5, CFAP52, CNOT2, RRAS2, CA1, BST2, TYW1, KCTD15, TUBA8, TDRD6, GATB, RTN4IP1, POLR2I, MSLN, TOPAZ1, PCMTD1, TDRD12, EZH1, DCPS, ZNF419, DPPA5, TRMT10C, TOMM34, TERT, TRIM71, DARS2, C1QBP, INTS6L, PIGH, MAP2K1, FAAP24, ERI2, H2AC11, DNAJC17, UTP4, L3HYPDH, TENT5A, RPL10L, FRRS1L, SEMA4B, ZNF692, RPL3L, FCRL2, AGFG1, HMGN5, THOC7, MRPL58, COPRS, ZBTB38, ABHD12B, ASTE1, UBA6, ZNF184, CLK3, GLS, ACTR3C, TMEM102, FCGR2B, NPL, SIPA1L3, INO80C, AICDA, RNF144A, ROPN1, ZFP91, PPWD1, SMAD3, KHDC1L, ATXN1L, EZH2, TBC1D1, RSPO1, STN1, MRM2, CELF5, DDX60, TFE3, SMAD2, SNRNP35, MPLKIP, ZNF22, DAZL, NOP9, MACROH2A2, DMTN, AJUBA, SNTB2, RBMY1J, MAGEC2, ATXN1, THOC6, ATP5ME, PNPLA5, UPF3A, SAE1, AMMECR1, ARHGEF39, ZC3H12D, PAIP1, PPIL3, NXF2, AKAP17A, MAGOH, FSTL5, CEP128, WDR12, GPATCH2, PCBP4, ANKHD1-EIF4EBP3, NELFE, DIAPH1, OBI1, CCZ1, SNIP1, NOPCHAP1, RPS29, SRA1, ADSL, AUH, NR1H4, ELAVL4, DAZ3, RFX5, RPP21, WIPI1, DNMT3A, PRPF4, MAP1A, INTS3, CARS1, DAZ4, H4C8, RIGI, WDR89, KMT2C, SEPSECS, KPNA1, ZNF239, ZNF579, TTC31, CMSS1, SAT2, RIOX2, PAN2, MVP, DPP8, PARS2, NOS1AP, ILRUN, PSMD4, PAPSS1, HNRNPCL1, SPANXA2, ZNF354A, LENG9, CLK1, SIRT4, INIP, DUSP3, PLEKHB1, MAGEB10, GPBP1L1, TARS2, RACK1, TTC12, PGLYRP1, ZNF490, SYDE1, RNASEK, CNOT9, MYLK4, AXDND1, THAP12, CHCHD10, CFAP74, ZNF483, EIF3K, PRKD1, PTGES3L-AARSD1, ITLN2, ZNF430, ZNF689, CWC15, TTC29, RNASE10, ZNF143, PPARGC1B, INTS4, MCCC1, GTPBP3, APOBEC3H, ATP5F1E, SLC25A53, HJURP, RBM43, C1orf35, YOD1, PACSIN2, MRPS12, RNASE1, AURKAIP1, INTS11, TRNT1, SYT2, TCEAL2, RIDA, HIBADH, SF3B5, TRMT5, ZNF512, UTP11, CHORDC1, TEN1, SLX9, ZFP37, N4BP2, HELB, EAPP, RAB3IP, RIMS4, SLC25A5, KIN, ZNF589, RNF41, SNRPE, DCP2, CYP19A1, USP15, LACTB2, ERRFI1, LIN28A, SORBS2, CFAP45, THAP7, SMR3B, CFAP20, SEC23IP, ZNF496, RPL36AL, GFUS, H2AC20, THUMPD3, NCBP3, CLP1, ZNF48, CCDC60, SACK1H, ACSF3, DNAAF2, CMAS, RNASEH2B, TASOR, EIF2B1, TRMT11, FAM163A, ZNF624, EED, OTUB1, TOP3A, SF3B6, AFF1, RBMY1B, SLC25A44, CRYZ, TPD52L2, BPHL, LRRC23, RSRC2, PAPOLB, NAP1L5, NEU4, DPCD, CDKN2AIP, TNRC6C, RGS9, PSTK, PRIM1, ATN1, RTL9, ARHGEF17, POLR2E, MMAB, TIPE2, CPEB2, CAAP1, DZIP1, CENPL, BCAT2, EIF1AY, BUD31, ZSCAN25, ALDH8A1, ERI3, PDGFB, MRM3, RTL8B, RPL39L, CNOT12, ZC3H6, NPHP4, ENDOG, HBP1, LCMT2, PKN2, NAA10, BAG4, EXO1, RBMXL2, AHDC1, H1-6, WARS2, ZNF274, UBLCP1, ALKBH7, ZSCAN31, ZNF2, IFT80, MRPL55, ZNF169, ATP2C1, NANOS3, MRPL30, GTF3C5, OAS1, RNASEH1, MBLAC1, IFRD2, RSRP1, PLD6, INTS9, YWHAE, NSUN3, ZNF780A, SDCCAG8, PFKFB3, TSEN2, COL14A1, CYP2A6, SNRPF, EEF1B2, CAPRIN2, EXOSC8, RNASET2, RNASE2, XPO6, POLR2L, SEC24D, KHDC1, DENND2D, GPN2, KHDRBS2, CRTAP, METTL1, PSMA6, PATZ1, GEMIN8, MAGEB4, ETFBKMT, TENT4A, CENPN, ADAD2, POLR3B, MAPK3, PDP1, PRR3, DUS1L, AK4, DBT, H1-1, UNKL, RGS8, MPHOSPH6, PSMC1, QTGAL, HNRNPDL, CERKL, GPR55, HOXD4, MLLT3, OPN3, TRO, SOS2, DHX35, KLK3, ATMIN, CPNE2, ALKBH1, WTIP, INO80B, ZNF707, DPH2, SUZ12, TAF1C, KGD4, POLR2F, ANGEL1, ZMAT3, CDK5RAP1, PTPRZ1, EIF2B3, EXOG, BAG1, ASTN2, TOB2, MTFMT, YWHAH, NIPSNAP3A, ZNF501, ZNF526, C2orf15, STK31, RBM18, RNASEH2A, CNP, APTX, INO80, HEXIM2, NLRP11, CNOT7, SNUPN, NCF2, MRRF, CPEB3, C1orf162, KHNYN, MKRN3, N4BP1, TBXAS1, ZRSR2, KPNA4, ZC3H12A, H2BC18, KTI12, PIN1, GAREM2, RPL39, KMT2A, SMG9, LACTB, NUP35, CLK4, RNASE12, ALYREF, USP42, DIS3L, MLLT6, ROPN1B, HIRA, THEMIS2, INTS8, POLR1E, CENPU, HP1BP3, PARP4, TRMT112, SSU72, EIF2B4, RTCA, RBAK, TRAF3IP2, BCAS2, TINAGL1, TSR2, METTL2B, ADK, TMEM131L, NDUFV3, NSRP1, DELE1, TSEN15, PSMA1, MICU3, MEIOC, OXSR1, ZNF431, CENPQ, NECTIN4, DUS4L, TBC1D10B, MAEL, POLR1C, ZNF106, HERC4, ERFE, THAP10, POLR2C, FRMD8, LRRIQ3, PAIP2B, FAM9A, RNASE3, FAF1, MARK2, WRN, CSNK2A2, RIMS1, EIF3M, MINK1, RBMY1E, CHST15, RPAP3, BCO1, ZNF646, PDCD7, DDX3Y, WDHD1, USP9Y
Column: supp_074856.120_Supplemental_TableS1.xlsx-RAFs_Fig_1B-A1CF
Caption: Supplemental Material

Paper: PMC7430673 (part 3 of 3)
